Paper: PMC8687405
Gene lists read by software from the paper's tables and supplementary files (Rummagene). Names were converted to human gene symbols, whatever the organism studied; row order is not kept.

Column: SYB2-14-75.nxml--Symbol
Caption: Based on our topological analysis, we detected ten hub proteins (CDK2, ATM, CDT1, NCOR2, HIST1H**4**)  Summary of hub proteins identified from PPI networkCDK2ATMCDT1NCOR2HIST1H4AHIST1H4BHIST1H4CHIST1H4DHIST1H4EHIST1H4L
Genes (10): ATM H4C13 NCOR2 H4C1 H4C2 H4C5 CDK2 CDT1 H4C3 H4C4
